Paper: PMC3791416
Source: Rummagene, which extracts columns of genes from supplementary tables. Genes are given as human symbols even where the study used another organism, and not in the table's order.

Column: v1.xml-Table_1-Unnamed_4
Genes (9): CDKAL1, CTLA4, CXCL12, FCRL3, FTO, HHEX, JAZF1, SORT1, TCF7L2
